Source: Rummagene, which extracts columns of genes from supplementary tables. Genes are given as human symbols even where the study used another organism, and not in the table's order.

Genes (10): AKT1, CTNNB1, EGFR, HSP90AA1, IL6, JUN, MAPK3, SRC, TNF, VEGFA
Column: IJMICRO2024-4286228.nxml-Table_1-Protein

Paper: PMC11537736
